Paper: PMC6488149
Gene lists read by software from the paper's tables and supplementary files (Rummagene). Names were converted to human gene symbols, whatever the organism studied; row order is not kept.

Column: CAM4-8-1845-s003.xlsx-Sheet1-Table_S2_The_genes_included_in_the_gene_panels
Caption: focused on a panel of 19 known breast cancer genes (Breast Cancer Panel, Table **S2**)  Click here for additional data file
Genes (111): ABCB11, ALK, APC, ATM, AXIN2, BAP1, BLM, BMPR1A, BRCA1, BRCA2, BRIP1, BUB1B, CBL, CDC73, CDH1, CDK4, CDKN1B, CDKN2A, CEBPA, CHEK2, COL7A1, CYLD, DDB2, DICER1, DIS3L2, DKC1, DOCK8, EGFR, ELANE, ERCC2, ERCC3, ERCC4, ERCC5, EXT1, EXT2, FAH, FANCA, FANCC, FANCG, FH, FLCN, GATA2, GBA1, GJB2, GPC3, HFE, HMBS, HRAS, ITK, KIT, MAX, MEN1, MET, MLH1, MSH2, MSH6, MTAP, MUTYH, NBN, NF1, NF2, PALB2, PDGFRA, PHOX2B, PMS2, POLD1, POLE, POLH, PRKAR1A, PRSS1, PTCH1, PTEN, PTPN11, RAD51C, RAD51D, RB1, RECQL4, RET, RHBDF2, RUNX1, SBDS, SDHA, SDHAF2, SDHB, SDHC, SDHD, SERPINA1, SH2D1A, SLC25A13, SMAD4, SMARCA4, SMARCB1, SMARCE1, SOS1, SRY, STAT3, STK11, SUFU, TERT, TGFBR1, TMEM127, TP53, TSC1, TSC2, UROD, VHL, WAS, WRN, WT1, XPA, XPC

Column: CAM4-8-1845-s003.xlsx-Sheet1-Unnamed_1
Caption: focused on a panel of 19 known breast cancer genes (Breast Cancer Panel, Table **S2**)  Click here for additional data file
Genes (19): ATM, BARD1, BRCA1, BRCA2, BRIP1, CDH1, CHEK2, MLH1, MSH2, MSH6, MUTYH, NBN, PALB2, PMS2, PTEN, RAD51C, RAD51D, STK11, TP53
